Paper: PMC10348014
Gene lists read by software from the paper's tables and supplementary files (Rummagene). Names were converted to human gene symbols, whatever the organism studied; row order is not kept.

Column: Table_1.xlsx-HTvsHC-Unnamed_1
Caption: of the lectin microarray and representative profiling images are shown in Figure 1A and **Supplementary Figure 1**  Click here for additional data file
Genes (275): A1BG, A2M, A2ML1, ACTB, AFM, AGT, AHNAK, AHSG, ALB, ALOX12B, ALOXE3, AMBP, ANG, ANKHD1, ANXA2, APCS, APOA1, APOA2, APOA4, APOB, APOC1, APOC2, APOC3, APOC4, APOD, APOE, APOF, APOH, APOL1, APOM, APP, ARF3, ARG1, ASAH1, AZGP1, BLMH, BTD, C1QA, C1QB, C1QC, C1R, C1RL, C1S, C2, C3, C4A, C4B, C4BPA, C4BPB, C5, C6, C7, C8A, C8B, C8G, C9, CALML5, CAMP, CAPN1, CASP14, CAT, CD5L, CDH5, CDSN, CETP, CFB, CFD, CFH, CFHR1, CFHR2, CFHR3, CFHR5, CFI, CFP, CHMP4A, CLEC3B, CLU, CNDP1, CP, CPB2, CPN1, CPN2, CPNE3, CRTAC1, CST3, CSTA, CTSD, DCD, DEFA1, DSC1, DSC3, DSG1, DSP, DYNLL2, ECM1, EEF1A2, EFEMP1, ENO1, ENO3, EPPK1, F10, F11, F12, F13A1, F13B, F2, F5, F9, FABP5, FBLN1, FCN3, FETUB, FGA, FGB, FGG, FLG, FLG2, FN1, GAPDH, GC, GLRX, GM2A, GPLD1, GPNMB, GPX3, GSN, GTF2IRD2, H2AC25, H2BC21, H4C1, HABP2, HAL, HBA1, HBB, HGFAC, HP, HPR, HPSE, HPX, HRG, HRNR, HSPA6, IGF2, IGFALS, IGLL5, INHBC, ITIH1, ITIH2, ITIH3, ITIH4, JCHAIN, JUP, KLKB1, KNG1, KPLCE, KPRP, KRT1, KRT10, KRT12, KRT13, KRT14, KRT16, KRT17, KRT2, KRT23, KRT3, KRT5, KRT6A, KRT6B, KRT6C, KRT74, KRT77, KRT78, KRT80, KRT9, LAMP1, LBP, LCAT, LCE2B, LCE3D, LGALS3BP, LGALS7, LOC102724971, LPA, LRG1, LTBP1, LTF, LYZ, MAN1A1, MASP1, MASP2, MMRN1, MMRN2, MPO, MST1, NCCRP1, NLRP1, PCYOX1, PF4, PF4V1, PGLYRP2, PIBF1, PIGR, PIP, PKM, PKP1, PLG, PLTP, PNPLA6, POF1B, PON1, PON3, PPBP, PRDX1, PRDX2, PRG4, PROC, PROS1, PROZ, PSAP, PSAPL1, PSMA1, PSMA4, PSMA6, PSMB4, PSMB6, PZP, QSOX1, RAC2, RAP1B, RARRES2, RBP4, RNASE4, S100A14, S100A8, S100A9, SAA1, SAA4, SBSN, SELENOP, SELL, SERPINA1, SERPINA3, SERPINA4, SERPINA5, SERPINA7, SERPINB12, SERPINB3, SERPINB4, SERPINC1, SERPIND1, SERPINF1, SERPINF2, SERPING1, SHBG, SPP2, SPRR1B, SPRR2D, SPRR2G, SPRR3, TF, TFRC, TGM1, TGM3, THBS1, THBS4, TPI1, TPP1, TTR, TXN, UBA52, VCL, VTN, VWF, WDR91
